Source: Rummagene, which extracts columns of genes from supplementary tables. Genes are given as human symbols even where the study used another organism, and not in the table's order.

Genes (5): LAMP2, LRRK2, MAPT, SNCA, VPS35
Column: v1.xml-Table_2-Gene

Paper: PMC8930707
